Paper: PMC9842679 (part 5 of 6)
Gene lists read by software from the paper's tables and supplementary files (Rummagene). Names were converted to human gene symbols, whatever the organism studied; row order is not kept.

Column: 41421_2022_490_MOESM6_ESM.xlsx-CM_up-Table_S5_Differentially_expressed_genes_in_each_cell_type_between_HCM_and_HEALTHY_multiple_sheets
Caption: based on the snRNA-seq data in HCM versus HEALTHY for each lineage (Supplementary Table **S5**)  Table S5
Genes (2000): A1CF ABCB4 ABCC11 ABCC4 ABCC8 ABHD11 ABHD14A ABI3BP ABITRAM ABT1 ACAA2 ACADL ACAP1 ACKR3 ACKR4 ACMSD ACOT2 ACOT4 ACP2 ACSL6 ACSM5 ACSM6 ACTA1 ACTA2 ACTC1 ADAM18 ADAM19 ADAM2 ADAM29 ADAMTS1 ADAMTS16 ADAMTS8 ADAMTSL5 ADGRE3 ADGRG2 ADGRL3 ADH4 ADH6 ADIRF ADM ADO ADRM1 AEBP1 AGBL3 AGBL5 AGMAT AGMO AGT AIP AIPL1 AJM1 AJUBA AKAP5 AKR1D1 ALDH1B1 ALDH1L2 ALDOA ALDOB ALG10B ALK ALKAL2 ALKBH7 ALOX12 ALYREF AMIGO1 AMMECR1 AMN AMPD1 AMZ1 ANAPC11 ANAPC13 ANAPC15 ANGPT2 ANGPTL1 ANGPTL7 ANKRD1 ANKRD34A ANKRD34C ANKRD53 ANKS4B ANKUB1 ANTKMT ANXA1 ANXA10 ANXA13 AOC3 AP1S1 APC2 APCDD1L APEX1 APH1A APH1B APLNR APOA1 APOBEC4 APOD APOE APRT AQP11 AQP9 ARAP2 ARF5 ARG1 ARG2 ARGFX ARHGDIG ARHGEF38 ARHGEF39 ARID5A ARL13A ARL14EPL ARL2 ARL4A ARLN ARMCX3 ARSJ ART4 ART5 ASB12 ASB18 ASPHD1 ASPM ASPN ASTE1 ATMIN ATP13A5 ATP1A4 ATP2A1 ATP5F1B ATP5F1E ATP5IF1 ATP5MC1 ATP5MC3 ATP5ME ATP5MF ATP5MJ ATP5MK ATP5PD ATP5PF ATP5PO ATP6AP1 ATP6V0B ATP6V0C ATP6V1F ATP8B1 ATRAID AURKAIP1 AWAT1 B2M B3GALT4 B3GALT5 B3GALT6 B3GAT2 B3GNT8 B3GNT9 B4GALNT1 B4GAT1 BACH2 BAIAP2L2 BAMBI BANF1 BBLN BBS10 BCL2 BCL2L14 BCL2L2 BDNF BEST2 BEST3 BEX1 BEX2 BEX3 BEX4 BGN BHLHE41 BLOC1S4 BMAL2 BMP2 BMX BORA BORCS6 BPGM BRD3OS BRF2 BRINP1 BRSK1 BST2 BTBD18 BTBD6 BTF3 BTG1 BTG3 BUD31 C10orf67 C10orf71 C11orf68 C11orf71 C12orf56 C12orf57 C14orf132 C15orf61 C16orf86 C16orf89 C17orf58 C17orf78 C19orf53 C19orf73 C19orf81 C1GALT1C1 C1GALT1C1L C1QBP C1QL3 C1QTNF6 C1QTNF7 C1orf122 C1orf216 C1orf53 C1orf56 C20orf144 C3orf49 C4BPA C4orf46 C4orf51 C5AR1 C5orf34 C6orf120 C8orf33 C8orf34 CA1 CABYR CACNA1B CACNG1 CALB1 CALM3 CALR CAMK1 CAPN12 CAPN9 CARD14 CARD16 CARD19 CARHSP1 CASP1 CASP4 CASP5 CATSPER1 CATSPER2 CAV2 CAVIN2 CAVIN3 CBR1 CBR3 CBR4 CBX8 CBY3 CC2D2A CC2D2B CCDC107 CCDC121 CCDC136 CCDC150 CCDC152 CCDC175 CCDC179 CCDC196 CCDC197 CCDC198 CCDC28B CCDC39 CCDC63 CCDC71 CCDC74A CCDC85B CCL21 CCN1 CCN2 CCN6 CCNC CD14 CD160 CD164 CD27 CD44 CD63 CD74 CD81 CD9 CDCA3 CDH12 CDH17 CDH20 CDH5 CDH8 CDHR5 CDK2AP2 CDKN1C CDKN2B CDKN2C CDKN2D CDPF1 CDSN CEACAM1 CEBPB CELA2B CEMIP CENPA CENPX CEP15 CFAP100 CFAP126 CFAP144 CFAP52 CFAP92 CFD CFL1 CFL2 CGGBP1 CHAC1 CHAC2 CHAD CHCHD1 CHCHD2 CHCHD5 CHML CHMP2A CHMP4C CHN2 CHRNG CHST14 CIAO2B CIART CIMAP3 CISD3 CITED4 CKB CKS2 CLCF1 CLDN2 CLDN20 CLDN5 CLDND2 CLEC11A CLEC14A CLEC20A CLIC1 CLIP3 CLN5 CLP1 CLSTN2 CLU CMC4 CMKLR2 CMTM2 CMTM3 CNBD2 CNGB3 CNKSR2 CNMD CNNM1 CNP CNPPD1 CNTD1 CNTFR CNTN2 CNTN4 COA3 COA8 COCH COL10A1 COL17A1 COL6A6 COL9A1 COMMD2 COMMD3 COMMD8 COPRS COPS5 COPS8 COPS9 COX14 COX17 COX4I1 COX5B COX6A1 COX6A2 COX7A1 COX7A2 COX7B COX7C COX8A COXFA4 COXFA4L2 CPHXL CPLX1 CPNE9 CPVL CREB5 CREG1 CRIP1 CRIP3 CRISPLD1 CRLF1 CRMP1 CRTAC1 CRYAB CRYBA1 CRYBG1 CSKMT CSRP1 CST3 CSTB CSTF2T CTHRC1 CTSD CTSF CTSH CTSL CTSO CUTA CUX2 CX3CR1 CXCL12 CXCL17 CXCR6 CXorf38 CYB561D2 CYB5R2 CYC1 CYCS CYP1B1 CYP26B1 CYP2J2 CYP3A5 CYP3A7 CYP51A1 CYS1 CYSTM1 CZIB DALRD3 DAPP1 DAZAP2 DBI DBN1 DBNDD2 DBP DCDC2B DCHS1 DCP1B DCTN3 DDAH1 DDIT3 DDR1 DDT DDX18 DDX20 DDX28 DDX60 DDX60L DEFB131B DEGS2 DEPDC4 DEPP1 DERL3 DEUP1 DGAT2L6 DHCR24 DHRS7 DIAPH3 DISC1 DLEU7 DLGAP1 DLK1 DMAC1 DNAAF3 DNAH11 DNAI2 DNAJB7 DNAJB9 DNAJC19 DNAJC22 DNAJC5B DNASE2 DNPH1 DOK4 DOK5 DOLK DPM3 DPYSL3 DRAP1 DRC2 DSC1 DSEL DSG1 DUOX1 DUSP15 DUSP23 DUSP28 DUSP8 DUXB DYNLRB1 DYNLT1 DYNLT2 DYNLT3 ECHS1 ECM2 ECT2L EDA2R EDDM13 EEF1A1 EEF1B2 EEF2 EFEMP1 EFHD1 EGR1 EID1 EID2 EIF1 EIF1B EIF2B2 EIF3G EIF5A ELK3 ELMOD1 ELOB ELOVL1 EMC10 EMC4 EMC6 EMD EML6 ENKUR ENO4 ENPEP ENPP4 ENTPD3 ENY2 EOLA2 EPCIP EPHA4 EPX ERAP1 ERC2 ERCC6L ERICH5 ERICH6B ERVW-1 ESYT3 EVA1B EVI2A EVI2B EXOC6B EXOSC4 EXOSC8 EXT1 EYS F10 F2R F8A1 FABP3 FABP4 FABP5 FADD FAM110D FAM13C FAM151A FAM153A FAM184B FAM186A FAM186B FAM216B FAM217A FAM241B FAM25C FAM32A FAM43A FAM81B FAM89B FANCF FAR2 FARP1 FAT3 FAU FBLN1 FBXL13 FBXL15 FBXW10B FCGR1A FER1L5 FGF13 FGF2 FGFRL1 FGL2 FHAD1 FHL1 FIBP FICD FILIP1L FITM1 FLG FLG2 FLRT1 FLRT3 FLT4 FMC1 FMO5 FMOD FNDC9 FOXO3B FOXO6 FRAT1 FRAT2 FREM3 FRMD4B FSCN1 FSIP1 FSIP2 FSTL3 FTH1 FTL FUOM FUT6 FUT9 FXYD1 FZD1 FZD2 FZD4 FZD7 G0S2 GABARAP GABARAPL2 GABRA2 GABRA3 GABRR1 GAD2 GADD45A GADD45B GADD45GIP1 GAPDH GAPDHS GATA1 GATM GCC1 GCHFR GCNT4 GCNT7 GCSAM GDAP1L1 GDPD2 GEM GFAP GFER GGACT GHDC GHITM GIMAP7 GJA1 GJA9 GJB7 GLA GLIPR1 GLIPR1L1 GLMP GLP1R GLRA1 GLRB GLRX GLS2 GLT1D1 GLYAT GLYATL1 GMFB GML GMPR2 GNAT2 GNG11 GNG5 GNG8 GNPDA1 GNRHR GOLGA6L7 GOLGA8H GP1BA GPA33 GPC1 GPD1 GPER1 GPM6B GPR160 GPR161 GPR17 GPR176 GPR18 GPR183 GPR22 GPR27 GPR34 GPR61 GPR82 GPR87 GPSM2 GPX2 GPX4 GPX7 GPX8 GRIA3 GRIA4 GRID2 GRIK1 GRM3 GRM6 GRM8 GRN GSDMC GSG1 GSTO1 GSTP1 GSTZ1 GTF3C6 GUCY2C GUK1 GYPB GYPE H1-10 H1-2 H1-4 H2AC15 H2AC19 H2AC20 H2AC21 H2AC25 H2AC8 H2AJ H2AZ1 H2BC21 H2BC26 H3-3B H3-7 H4C16 H4C3 H4C5 HACD4 HAND1 HARS2 HAUS3 HAX1 HBEGF HCFC1R1 HDDC2 HEATR4 HEATR9 HERPUD1 HES1 HES4 HESX1 HEXIM1 HEYL HHIP HHIPL1 HIGD1A HIGD1B HIGD2A HINT1 HINT2 HIPK4 HJV HLA-A HLA-B HLA-C HLA-DPA1 HLA-DPB1 HLA-DQA1 HLA-DRA HLA-DRB1 HLA-E HLA-F HMGA2 HMGB2 HMGB3 HMGCS2 HMGN1 HMGN2 HNF4A HPCAL4 HPGD HPGDS HPS6 HRAS HRK HRNR HS3ST3A1 HS3ST5 HSD11B1 HSD11B2 HSD17B10 HSD17B8 HSPA1A HSPA1B HSPA2 HSPA5 HSPA8 HSPB2 HSPB3 HSPB6 HSPE1 HTR2B HTR4 HYAL2 HYAL4 ICAM3 ICMT ID1 ID2 ID3 ID4 IDH3B IDI2 IER3 IER5 IER5L IFI27 IFI27L2 IFI30 IFIT2 IFIT3 IFIT5 IFITM2 IFITM3 IFT70A IGFBP2 IGFBP6 IGSF10 IGSF23 IGSF6 IGSF8 IHO1 IL12RB2 IL18 IL26 IL31RA IL32 IL5 IL7 ILDR2 ILK IMP3 IMP4 INAFM2 INHBA INMT INSL6 INSYN2A IQCC IQCH IRF1 IRF2BP1 IRF2BPL IRX6 ISCA2 ISCU ISLR ITGA2 ITGAD ITIH2 ITM2A ITM2B ITM2C ITPRID1 JAGN1 JSRP1 JUNB JUND KBTBD13 KBTBD4 KBTBD7 KCNA4 KCNC1 KCNC4 KCNH1 KCNH7 KCNIP1 KCNJ10 KCNJ13 KCNJ6 KCNK13 KCNMB1 KCNMB4 KCNV2 KCP KDELR2 KDELR3 KIAA1549L KIF1A KIF22 KLF10 KLF11 KLF5 KLHDC8B KLHDC9 KLHL10 KLHL14 KLHL34 KLHL35 KLHL4 KNG1 KRT10 KRT18 KRT23 KRT8 KRTAP10-4 KRTCAP3 LACC1 LAGE3 LAMTOR1 LAMTOR2 LAMTOR5 LASP1NB LCA5L LDHAL6A LEF1 LENG1 LENG9 LETM2 LGALS1 LGALS3BP LGALSL LGI1 LHFPL5 LHX4 LIAT1 LIMA1 LIPT2 LIX1 LPAR6 LPCAT2 LRAT LRATD2 LRP1B LRRC10 LRRC19 LRRC3 LRRC4 LRRC53 LRRC9 LRRN1 LRRN4 LRRTM2 LRRTM3 LRTM1 LRTM3 LRTOMT LRWD1 LSM10 LSM3 LSM5 LUM LXN LY86 LYG2 LYNX1 LYSET LYSMD2 MAF1 MAFK MAGED2 MAGEE1 MAGEF1 MAGEH1 MAK MAMLD1 MAP2 MAP3K12 MAP3K21 MAP3K7CL MAP7D3 MAPK10 MARCOL MASP2 MATN2 MB MBLAC1 MCAM MCF2 MCF2L2 MCL1 MCM4 MCM6 MCOLN3 MEA1 MED11 MED12L MEGF11 MEIOC MEP1B MESP1 MEST MFAP4 MFSD6 MGAT2 MGAT3 MGAT4B MGLL MGP MICOS10 MICOS13 MID1 MIEN1 MIF MIF4GD MINDY4B MISP3 MIXL1 MKRN2OS MLANA MLLT11 MLX MMP2 MMP21 MMP23B MMP24 MMP25 MNS1 MOAP1 MOCS3 MORN2 MPC2 MPP4 MPV17L2 MRAP MRFAP1 MROH9 MRPL11 MRPL16 MRPL17 MRPL24 MRPL34 MRPL36 MRPL40 MRPL41 MRPL43 MRPL46 MRPL50 MRPL51 MRPL53 MRPL54 MRPL55 MRPL57 MRPL9 MRPS12 MRPS15 MRPS2 MRPS24 MRPS26 MRPS34 MRPS7 MS4A5 MSMP MSRB1 MT-ATP6 MT-ATP8 MT-CO1 MT-CO2 MT-CO3 MT-CYB MT-ND1 MT-ND2 MT-ND3 MT-ND4 MT-ND4L MT-ND5 MT-ND6 MT1E MT1X MT2A MTCP1 MTFR1 MTLN MTMR7 MTURN MUC6 MUSTN1 MYADM MYBPHL MYC MYCBP MYG1 MYH11 MYL11 MYL12A MYL12B MYL2 MYL7 MYLK MYO1H MYO5B MYOC MYORG MYOT MYOZ1 MYRIP MZT1 NAA11 NAA38 NAGS NANOS1 NAP1L2 NAP1L3 NAP1L5 NATD1 NAXE NBPF26 NCBP2AS2 NCR3LG1 NDC80 NDN NDUFA1 NDUFA11 NDUFA13 NDUFA2 NDUFA3 NDUFA6 NDUFAF3 NDUFAF8 NDUFB10 NDUFB11 NDUFB2 NDUFB4 NDUFB7 NDUFB9 NDUFC2 NDUFS3 NDUFS5 NECAB1 NEK11 NEU1 NEURL1 NFE2L3 NHLRC1 NHP2 NIF3L1 NIPAL4 NIPSNAP3A NKAIN3 NKAIN4 NKG7 NKX2-6 NKX3-1 NLRC3 NLRC4 NME2 NME9 NMUR2 NNAT NODAL NOP10 NOTUM NOVA1 NPC2 NPIPA2 NPNT NPPA NPPB NPR3 NPRL2 NR0B2 NR1D1 NRARP NRIP2 NRXN3 NSUN7 NT5C NT5C1B NT5E NTRK2 NUDCD2 NUDT1 NUDT14 NUDT15 NUDT17 NUDT8 NUF2 NUP62CL NUPR1 NXPE1 NXPE4 NXPH3 NXPH4 NXT1 OAZ1 OCIAD2 ODAD2 ODC1 OGDHL OGFOD2 OGFRL1 OGN OIP5 OLFM3 OLFML1 OMD OMG OPN1SW OPRK1 OR2L2 OR2T12 OR3A3 OR5K1 OR6C4 ORMDL1 ORMDL2 ORMDL3 OSGIN2 OSMR OST4 OTUD1 OVCH2 OVOL2 OVOL3 P2RX1 P2RY1 P2RY14 P3H2 P4HA3 PAGR1 PAICS PAK1 PANX1 PAPPA PAPPA2 PAQR3 PAQR4 PARPBP PAX6 PAX8 PCBD1 PCBP1 PCDH15 PCDH20 PCDHB14 PCDHB15 PCDHB5 PCGF1 PCK2 PCSK1 PCYOX1 PDC PDCD1LG2 PDCD2 PDE5A PDE6B PDE6C PDK4 PDLIM3 PDLIM4 PDRG1 PDZD11 PDZD9 PDZK1 PEBP1 PERP PET100 PEX12 PEX39 PFDN5 PFDN6 PFKFB1 PFN1 PGAM1 PGAP4 PGCKA1 PGLYRP1 PGRMC1 PHB1 PHB2 PHF21B PHF23 PHF24 PHLDA1 PHLDA3 PHLDB2 PHOSPHO1 PHPT1 PHYHIPL PI16 PIGO PIGW PIK3C2G PIK3IP1 PINLYP PIP4P1 PKD2L2 PKDREJ PLCE1 PLD5 PLEKHG7 PLEKHN1 PLET1 PLK2 PLK4 PLN PLP1 PLP2 PLPP6 PLXNC1 PNCK PNMA1 PNRC1 POLD4 POLE2 POLE3 POLR1G POLR1H POLR2I POLR2J POLR2K POLR2L POLR3G POM121L2 POMC PON1 POP5 POP7 PP2D1 PPDPF PPFIA2 PPIC PPIF PPL PPP1R14A PPP1R14B PPP1R16A PPP1R17 PPP1R1A PPP1R1B PPP1R36 PPP1R3C PPP1R3D PPP1R3G PPP1R42 PPP2R2B PQBP1 PRADC1 PRB1 PRB2 PRC1 PRCD PRDX1 PRDX2 PRDX5 PRELID1 PRELID3B PRELP PRG4 PRH2 PRICKLE2 PRKCQ PROCR PROKR2 PROS1 PRRT3 PRSS23 PRSS48 PRSS51 PSENEN PSG7 PSG8 PSMB10 PSMB4 PSMB6 PSMB8 PSMC3IP PSMC5 PSME1 PSME2 PSTK PTGDS PTP4A1 PTPMT1 PTPN7 PTPRO PTPRT PTRHD1 PYCR2 PYURF PZP RAB11A RAB24 RAB26 RAB32 RABAC1 RABGGTA RAD51 RAD51AP1 RAD54L RAET1E RAI14 RAMP2 RAN RANBP6 RANGRF RAP2A RAPH1 RARRES1 RASGRP1 RASL11B RASSF9 RBIS RBKS RBM4B RBP1 RBP2 RCE1 RD3L REDIC1 REEP2 REX1BD RFK RFX4 RGL4 RGPD1 RGPD3 RGS13 RGS14 RGS17 RGS20 RHBDF1 RHBDL2 RHCG RHD RHOB RHOC RIPOR2 RNASE1 RNASE10 RNASEH2C RNASEK RND3 RNF113A RNF181 RNF26 RNF32 RNF7 RNH1 ROMO1 RPA3 RPL10 RPL10A RPL11 RPL12 RPL13 RPL13A RPL14 RPL15 RPL17 RPL18 RPL18A RPL19 RPL21 RPL22L1 RPL23 RPL23A RPL24 RPL26 RPL27 RPL27A RPL28 RPL29 RPL3 RPL30 RPL31 RPL32 RPL34 RPL35 RPL35A RPL36 RPL36AL RPL37A RPL38 RPL39 RPL4 RPL41 RPL6 RPL7 RPL7A RPL8 RPL9 RPLP0 RPLP1 RPLP2 RPP21 RPP25L RPS10 RPS11 RPS12 RPS13 RPS14 RPS15 RPS15A RPS16 RPS17 RPS18 RPS19 RPS19BP1 RPS2 RPS20 RPS21 RPS23 RPS24 RPS25 RPS26 RPS27 RPS27A RPS27L RPS28 RPS3A RPS4X RPS5 RPS6 RPS7 RPS8 RPS9 RPSA RRAGA RRAS RRS1 RSL24D1 RTL8A RTL8B RTN4 RUNDC3B RXFP2 S100A1 S100A10 S100A11 S100A13 S100A4 S100A6 S1PR1 SAP18 SAT2 SAYSD1 SBDS SCAND1 SCGB1D2 SCGB3A2 SCHIP1 SCIMP SCN10A SCN3B SCN4B SCNM1 SCO2 SCRG1 SCX SDF2L1 SDHAF1 SDR42E2 SEC11C SEC14L2 SEC61G SELENOK SELP SEMA3D SEMA4C SEMA4G SEMA5B SEMA6A SEPHS2 SERF2 SERINC4 SERPINB1 SERPIND1 SERPINE1 SERPINE3 SERPINF1 SERPINI2 SERTAD1 SEZ6 SEZ6L SF3B5 SFR1 SFRP4 SFTPD SGCE SGSH SH3BP5 SHOC1 SIGIRR SIGLEC15 SKA3 SLC10A1 SLC13A4 SLC15A5 SLC16A3 SLC16A4 SLC16A6 SLC16A8 SLC18A2 SLC22A24 SLC22A4 SLC22A7 SLC23A1 SLC24A1 SLC24A2 SLC24A5 SLC25A1 SLC25A35 SLC25A4 SLC25A41 SLC25A5 SLC25A6 SLC26A5 SLC26A7 SLC27A6 SLC28A2 SLC28A3 SLC30A1 SLC30A2 SLC35A4 SLC35B2 SLC35F4 SLC38A4 SLC39A1 SLC39A13 SLC39A3 SLC39A5 SLC39A6 SLC3A1 SLC40A1 SLC43A2 SLC44A3 SLC44A5 SLC46A1 SLC46A2 SLC47A2 SLC51A SLC51B SLC52A3 SLC61A1 SLC6A6 SLC6A7 SLC75A1 SLC7A13 SLC7A14 SLC7A6OS SLC9B1 SLC9C1 SLITRK4 SLN SMCO2 SMCO3 SMDT1 SMG8 SMIM1 SMIM15 SMIM18 SMIM2 SMIM26 SMIM29 SMIM35 SMPD2 SMPD3 SNAP91 SNAPC2 SNAPIN SNCA SNED1 SNN SNRNP25 SNRPB2 SOCS1 SOD1 SOD3 SOX10 SOX15 SOX18 SOX9 SPACA5 SPAG17 SPAM1 SPARC SPATA21 SPATA31G1 SPATA4 SPATA6L SPATC1 SPCS1 SPCS3 SPDYE1 SPDYE2 SPDYE21 SPDYE2B SPDYE3 SPDYE5 SPDYE6 SPEGNB SPIN2A SPINK13 SPINK6 SPINK7 SPINK9 SPMIP1 SPMIP2 SPON1 SPR SPSB2 SRCIN1 SRI SRP14 SRPRA SRSF8 SRXN1 SSBP4 SSNA1 SSPN SSR4 SSUH2 ST6GALNAC5 ST8SIA2 STAR STAT4 STBD1 STC1 STEAP1 STEAP1B STK16 STMN1 STRADB STUB1 STX19 STXBP5L SULT1A2 SULT1C4 SUMO3 SUPT4H1 SURF1 SURF2 SV2C SVIP SYCP3 SYF2 SYN3 SYNC SYNGR2 SYNPR SYT2 SYT9 SYTL5 SYVN1 TAC4 TACR1 TACR2 TAF10 TAF7 TAF9B TAFA4 TAGLN TAGLN2 TAP1 TAX1BP3 TBCC TCAP TCEA2 TCEAL3 TCEAL7 TCEAL8 TCEAL9 TCERG1L TCF24 TCF7 TDRD15 TEAD4 TEX14 TEX52 TEX55 TEX9 TF TFAP2C TGFB1 TGFB2 TGFB3 THAP11 THAP7 THBD THBS1 THBS2 THEM6 THY1 TIGD2 TIGIT TIMM10 TIMM10B TIMM13 TIMM17B TIMM8A TIMM8B TIMP1 TINAGL1 TINF2 TIPE3 TKTL1 TM2D2 TM4SF1 TM7SF2 TMA7 TMCC3 TMED1 TMED7 TMED9 TMEFF2 TMEM109 TMEM115 TMEM126A TMEM134 TMEM139 TMEM141 TMEM147 TMEM160 TMEM167B TMEM176A TMEM176B TMEM179B TMEM184A TMEM185B TMEM191B TMEM203 TMEM205 TMEM208 TMEM219 TMEM237 TMEM243 TMEM256 TMEM258 TMEM266 TMEM269 TMEM35B TMEM43 TMEM44 TMEM47 TMEM54 TMEM70 TMEM74 TMEM80 TMEM86A TMPRSS11A TMPRSS11D TMPRSS11E TMPRSS12 TMSB10 TMSB4X TMSB4Y TNFRSF11B TNFRSF12A TNN TNNC1 TOB1 TOE1 TOMM22 TOMM5 TOMM6 TOMM7 TOR2A TOR4A TP53I11 TP53I3 TP53INP2 TP53RK TP73 TPGS2 TPI1 TPM3 TPRG1L TPST1 TPT1 TRAF3IP3 TRAPPC1 TRAPPC2L TRAPPC5 TRIAP1 TRIB1 TRIL TRIM17 TRIM47 TRMT10C TRMT112 TRPC5 TRPV3 TSACC TSEN34 TSHR TSLP TSPAN31 TSPYL1 TSPYL5 TSPYL6 TSR3 TSTD1 TTC23L TTC36 TTLL7 TUBA1A TUBA1B TUBA4A TUBB TUBB1 TUBB4B TUBB6 TUFM TUSC1 TUSC2 TXNDC17 TXNIP TYMP TYMS TYRP1 TZMP1 UBA52 UBB UBC UBE2M UBE2U UBL4A UBL5 UBXN1 UCHL1 UCN UCP2 UGT2B7 ULK4 UNC5D UNC80 UPK1B UQCC3 UQCC4 UQCR10 UQCR11 UQCRB UQCRFS1 UQCRQ UROD USP51 UTS2 VAMP5 VAT1 VGLL2 VIM VMA12 VPS37D VTCN1 VTN VWDE WDPCP WDR83OS WDR88 WEE1 WIPF3 XIRP1 XIRP2 XRCC3 YBX2 YDJC YIF1A YOD1 YRDC YWHAH ZBTB14 ZBTB24 ZBTB32 ZBTB33 ZBTB42 ZC2HC1C ZC3H12A ZCCHC3 ZDHHC12 ZFP36L1 ZKSCAN4 ZNF165 ZNF213 ZNF214 ZNF302 ZNF414 ZNF423 ZNF428 ZNF441 ZNF483 ZNF501 ZNF593 ZNF596 ZNF597 ZNF605 ZNF669 ZNF726 ZNF727 ZNF730 ZNF749 ZNF816 ZNHIT2 ZNRD2 ZPBP ZSCAN29 ZXDB

Column: 41421_2022_490_MOESM6_ESM.xlsx-CM_down-gene
Caption: based on the snRNA-seq data in HCM versus HEALTHY for each lineage (Supplementary Table **S5**)  Table S5
Genes (478): ABCA7 ABCB11 ABR ACR ACSF2 ADAM11 ADAM12 ADAM33 ADAMTS5 ADAP2 ADCYAP1R1 ADGRD1 ADGRF3 ADGRF4 ADH1B ADORA1 ADORA2A ADPRHL1 AGTR1 AHCY AK7 ALDH1L1 ALPL ANGPTL6 ANHX ANKRD2 ANO2 AOX1 APBB1IP APOLD1 ARHGAP18 ARHGAP4 ARL17B ARL9 ARRDC1 ASPG ATAD3A ATAD3B ATP2A2 BAIAP2 BANF2 BBS12 BCAT1 BID BLM BMAL1 BSPRY BTBD2 C17orf67 C1QTNF2 C2 C5orf47 C5orf52 C9orf153 CA8 CABLES1 CACNA1H CACNA2D3 CADPS2 CALR3 CAPN15 CARD6 CARD9 CASS4 CASTOR2 CBFA2T3 CBS CCDC200 CCDC68 CCN5 CCND3 CD163 CD300LF CD38 CD5L CD86 CD8B CDC42EP4 CDK15 CERS3 CES5A CFAP141 CFAP77 CHDH CHIA CHL1 CHRNA6 CHRNA7 CHST1 CHST7 CLCN1 CLEC3A CLSTN3 CLVS1 CMKLR1 CNDP1 CNTN3 COL23A1 COL5A2 COL5A3 COLEC12 COTL1 CPAMD8 CPB1 CPM CPO CPXM1 CR2 CRK CRTC1 CSDC2 CSF2RA CSF3R CYLC1 CYP4B1 CYP7B1 CYTH4 DAAM2 DCAF8L2 DEAF1 DHRS7C DLG3 DMRT1 DNAJC5 DNM2 DOCK11 DRC1 DUS2 DYDC1 EARS2 EBF1 EBF2 EBF4 EEF1AKMT4 EEF2K EGFR EGLN1 EIF3CL EIF4EBP1 ELF4 ELL ELMO1 EMILIN3 EML3 EPHB2 EPS15L1 EREG F13A1 F2 FAM107A FAM120AOS FAM162B FAM184A FCER2 FCGBP FCGR2B FER1L6 FGD2 FGF10 FGF12 FGR FHL2 FHL5 FKBP5 FLVCR2 FNIP2 FREM2 FRMD7 FRMPD1 FTCD GALNTL6 GARIN1A GBX1 GEMIN7 GFRAL GGT5 GLT6D1 GNMT GOLGA6L10 GOLGA8O GOLGA8R GP6 GPC5 GPC6 GPR35 GPSM1 GPT2 GRB14 GRB7 GRK5 GRXCR2 GSG1L2 GTF2IRD1 HARBI1 HCK HCLS1 HCN1 HCN4 HDAC10 HELZ2 HIF3A HK2 HOGA1 HOPX HORMAD2 HP HS3ST2 HS6ST1 HS6ST3 HSPA12A HTR7 HTRA4 HYPK IDUA IKZF1 IL10RA IL17B IL20RA IL33 IL7R INSRR IQSEC2 IRAK3 IRF8 ISG15 ITGA11 ITPK1 IZUMO4 KANK2 KCNIP2 KCNJ12 KCNT1 KDM4B KIAA0513 KIF1C KLF15 KLHL25 KLHL36 KLK14 KLRC1 KRABD3 KRTAP5-11 KYAT1 KYNU LCN10 LCN6 LDB3 LGALS9 LGR6 LILRB5 LMO1 LOXL1 LPAR1 LPAR5 LRRTM4 LYPD6B MAB21L3 MACC1 MAP3K6 MAP3K8 MARK3 MEIS3 MESP2 MGST1 MICAL1 MLXIPL MMP17 MOCOS MPP3 MRC1 MREG MRGPRX3 MS4A4A MS4A6A MSANTD1 MUC20 MUSK MYBL2 MYBPC3 MYH6 MYL4 MYO5C MYOM3 MZB1 NACC1 NALF2 NCF4 NCKAP1L NECTIN1 NEIL1 NFATC4 NINJ2 NINL NIPAL1 NIPSNAP1 NLGN4X NLRP4 NMNAT1 NNMT NPIPB15 NPIPB6 NPIPB7 NPTX2 NR1H3 NSG2 NTRK3 NUTM2F OCA2 OPN1LW OTOA OVGP1 P2RX3 P4HA1 PACSIN1 PAPLN PAQR5 PARD6B PARVB PAX5 PCDH19 PCNT PCSK6 PDE11A PDE4A PDGFRL PDILT PDPR PER1 PFKFB4 PHACTR1 PHACTR3 PIK3R5 PIK3R6 PIRT PITX3 PKNOX1 PLCB2 PLCXD1 PLEKHF1 PLIN5 PLOD1 PLPPR1 POLD1 PON3 PPEF1 PPP1R12C PPP1R13B PRDM16 PRELID2 PRIMA1 PROCA1 PRODH PTH1R PYGM QPCTL QRFPR QRICH2 QSOX1 QTRT1 RAB17 RAB39A RADIL RBM47 RCC1 REP15 RFLNB RGMA RHBDL3 RHOD RNF157 RNF215 RPS10-NUDT3 RTN4RL1 RXRA SACK1B SAMHD1 SBK3 SCN7A SCNN1D SELPLG SEMA6B SEPTIN4 SERF1A SFRP5 SGPP2 SH3BP2 SIGLEC1 SLA2 SLC13A3 SLC15A2 SLC22A1 SLC30A10 SLC34A1 SLC35F3 SLC5A1 SLC7A11 SLC7A5 SLC7A8 SLCO2B1 SLCO4A1 SMARCB1 SMARCD2 SMPD4 SNX22 SNX8 SORCS1 SPINDOC SREBF1 SRPX2 ST6GALNAC3 STAB1 STAC2 STIP1 STYXL1 SULT1B1 SUSD5 SYTL4 TAFA5 TBC1D3B TBXAS1 TCIRG1 TCP10L TCP11 TELO2 TEX46 TFEC TLN2 TLR2 TMEM100 TMEM120B TMEM132C TMEM178B TMEM51 TNC TNFAIP8 TNFRSF13C TNFRSF14 TNFRSF1B TNFSF13B TOB2 TOX TPCN2 TPO TPST2 TRIB3 TRIM60 TRPC4 TRPM2 TSC22D4 TSPAN2 TSPEAR TSPYL2 TTLL1 TUBA3D TXK UHRF1 ULK1 UPK3B VENTX VGLL3 VIT VNN2 VSIG4 WASF1 WDR97 WNT3A WNT9A XG ZBTB16 ZC3H11B ZFYVE28 ZGPAT ZNF143 ZNF189 ZNF341 ZNF366 ZNF90 ZNF98

Column: 41421_2022_490_MOESM6_ESM.xlsx-FB_down-gene
Caption: based on the snRNA-seq data in HCM versus HEALTHY for each lineage (Supplementary Table **S5**)  Table S5
Genes (192): ACE2 ADAM11 ADAM28 ADAMTS5 ADPRHL1 AGTR1 ALDH1L1 ALDH6A1 ALOX15B ALPK2 ANKRD2 ANKRD33B AOX1 APOLD1 AQP7 ARHGAP45 ARRDC5 ASB11 ASB15 ASB2 BATF BCAT1 BCL11A C9orf152 CBS CCDC68 CD163 CDCA7 CFHR2 CHST7 COL27A1 CORO6 CPB1 CPM CSDC2 CTPS1 CYP2C18 CYP4B1 DNER DPF3 EEF2K EFHD1 EGF EMX2 EPB41L4B F13A1 FBXO40 FBXO42 FCGR2B FGD2 FGF10 FGF12 FKBP5 FMN1 FOSL2 FYB2 GALNT15 GALNT17 GBX1 GCNT2 GLUL GNG7 GOLGA6L10 GPT GPX3 GRB14 GRXCR2 HACD1 HCN4 HHATL HIF3A HOGA1 HP HS6ST2 HS6ST3 IKZF1 IL15RA IL6R INSR IP6K3 IRF5 ITGA5 IZUMO4 KCNN2 KIAA0513 KIF5C KITLG KLF15 KLHL31 KRTAP5-11 LCN12 LCP2 LDB3 LHX2 LIPG LPAR3 LRRC2 MAMDC2 MAOA MERTK MGST1 MLPH MLXIPL MOB3B MRC1 MRGPRX3 MS4A4E MS4A6A MYBPC3 MYH6 MYH7B MYL4 MYLK3 MYO5C MYOM3 NDRG4 NNMT NPTX2 OPLAH OR4M2 OR4N2 PARD6B PDK4 PERM1 PHACTR3 PIK3R5 PLA2G5 PLIN5 PLXNB1 PNLIP PNMT POTEF POU2AF1 PPARG PTH1R PTP4A3 PWWP3B RAB8B RAI2 RAPGEF3 RASL11A RBM47 RHEBL1 RHPN2 RIPOR3 RNF157 SAMHD1 SCN3A SCYGR4 SERPINA3 SHISA6 SIGLEC1 SIRPB2 SLC10A6 SLC25A18 SLC4A3 SLC5A1 SLC6A8 SLC7A11 SLC7A7 SLC7A8 SLCO4A1 SMYD1 SPEG SPHKAP SPSB1 SRL SRPK3 STAB1 SYBU SYN2 SYT7 SYTL4 TBX15 TBXAS1 TGFBR3 TLR2 TMEM132C TNNT2 TOX TOX2 TRIM54 TRIM63 UGT2B4 VASH2 VENTX VSIG4 WNK3 WNT3A WT1 XK ZBTB16

Column: 41421_2022_490_MOESM6_ESM.xlsx-vEC_down-gene
Caption: based on the snRNA-seq data in HCM versus HEALTHY for each lineage (Supplementary Table **S5**)  Table S5
Genes (231): ABCA6 ACOT11 ACOT6 ADCY5 ADGRD1 ADGRF4 ADH1B ADRA1A AGTR1 AJAP1 AKAP12 ALDH1L1 ALPK2 ANGPT1 ANKRD2 APBB1IP ARHGAP45 ARHGEF10L ARRDC2 ART1 ASB15 ASB2 AXL B4GALNT3 BAIAP2 BCL11A BCL6 C1QTNF1 CACNA2D3 CACNB2 CCBE1 CCDC141 CD163 CD300LB CD53 CD5L CDC42EP4 CDCA7L CEBPD CFHR2 CHRM2 COL25A1 COL5A3 COL6A3 CORIN CPAMD8 CPB1 CSDC2 CSF1R CSF3R CSRNP1 CYP4B1 CYP4X1 DAAM2 DHRS3 DOCK2 EGF EMILIN2 EPB41L4B ERBB4 ESRRG F13A1 FAM107A FBXO40 FCGR2A FCGR2B FGD2 FGF12 FGF7 FGR FHIP1A FHL2 FHOD3 FIGN FKBP5 FMN1 FOSL2 FRK FYB2 GABRA4 GABRB1 GALNT16 GALNT17 GALNTL6 GBX1 GFPT2 GGT5 GPT GRAMD1B GRXCR2 GXYLT2 HACD1 HAS2 HCN4 HIF3A HOGA1 HOOK1 HPN HS3ST2 HS6ST2 HS6ST3 IKZF1 IL18R1 IL1RAPL1 IP6K3 ITGAX ITPKC JAK3 KCND3 KCNF1 KCNH4 KCNIP4 KCNK1 KCNMA1 KIFC2 KLF15 KLHL31 KLRK1 KY LCN10 LDB3 LGR4 LIFR LMNTD2 LPAR1 LPAR3 LPIN3 LRRC2 LSAMP LTK MAP3K6 ME1 MEIS3 MGAT4C MGST1 MLIP MRC1 MS4A4A MS4A4E MS4A6A MUSK MYBPC3 MYH6 MYLK3 MYOM3 NCAM1 NEGR1 NEK10 NGF OBSCN OLFM1 PDE11A PID1 PIK3AP1 PKHD1L1 PKP2 PLA2G5 PLCXD3 PLEKHH1 PLIN5 PLPP7 PNMT PPP1R14C PPP1R1C PPP1R3A PRKCB PRODH PRX PSTPIP2 PTH1R RAMP1 RBFOX1 RBM47 RIPOR3 RND3 RNF157 RNF17 SACK1B SCN5A SCN7A SCNN1D SEMA3C SERPINE1 SGCD SGPP2 SHISA3 SIGLEC1 SLA SLAMF1 SLC25A29 SLC39A14 SLC4A3 SLC5A1 SLC7A11 SLC7A2 SLC7A8 SLCO4A1 SMYD1 SORBS3 SPHKAP SPI1 SPTB SRARP STEAP4 STXBP2 SYK TBX20 TBX5 TENM2 THNSL2 TMEM178B TMEM40 TNC TNIK TNNI3K TRIM54 TSPEAR TSPOAP1 TTLL6 TXK UGT2B4 VAV1 VEGFA VGLL3 VIPR2 VIT VSNL1 WNK2 ZBTB16 ZEB2 ZFHX4

Column: 41421_2022_490_MOESM6_ESM.xlsx-Pericyte_down-gene
Caption: based on the snRNA-seq data in HCM versus HEALTHY for each lineage (Supplementary Table **S5**)  Table S5
Genes (178): ABLIM1 ACOT11 ADAMTS5 ADPRHL1 ALPK2 AOX1 APBB1IP AQP7 ARRDC2 B4GALNT3 BCL6 C6 C7 CACNA1H CASZ1 CCBE1 CCDC122 CD300LF CDC42EP4 CDK18 CEBPD CHRM2 CHST7 CLSTN3 CORIN CPM CSF3R CSGALNACT1 CTNND2 CYP4B1 DAPK1 DENND3 DGKG DHRS3 DPF3 EEF2K EGLN3 EMX2 EPN3 ERBB4 ESRRG EYA2 F13A1 FAM107A FAM240A FBXO40 FCGR2B FGF12 FGF18 FGFR4 FHL2 FKBP5 FMN1 FMO1 FOSL2 FTCDNL1 FYB2 GALNT17 GBX1 GCNT1 GCNT2 GGT5 GLDN GMPR GPATCH4 GPSM1 GPT GRXCR2 HACD1 HHATL HIF3A HMOX2 HPR HS3ST2 HS6ST3 HSPG2 IGF2BP2 IKZF1 IL18R1 IL6R ITPKC JUP KCNIP2 KCNK17 KCNN2 KIF17 KIFC2 KLHL25 KLHL31 KY KYAT1 LDB3 LGI4 LIME1 LRRC2 MAP3K6 MARCHF11 MARCO MGAT4C MGST1 MLIP MPP3 MRC1 MRPL23 MS4A4A MTSS1 MUSK MYBPC3 MYH7B MYLK3 MYO5C MYOM3 NCAM1 NEGR1 NFKBIA NNMT PARVB PDGFD PHACTR1 PHYHD1 PLCXD3 PLEKHA6 PLEKHA7 PLIN5 PLPP3 PLPP7 PNMT POU2AF3 POU2F2 PRDM16 PRSS36 PTH1R PWWP3B QTRT1 RAMP1 RAPGEF3 RBFOX1 RBM47 RGL3 RGMA RPL3L RRAD RTL9 SAMHD1 SCN5A SGCD SH3BP2 SH3TC1 SLC1A3 SLC25A18 SLC31A2 SLC39A11 SLC5A1 SLCO2B1 SMYD1 SNX10 SPDYA SPHKAP SRL STAB1 STOX1 SYTL4 TBX5 TBXAS1 TC2N TENM2 TMEM178B TNNT2 TRIM54 TRIM63 TRNP1 TRPM2 TUB UBXN11 UNC13D UNC45B WNK2 ZBTB16

Column: 41421_2022_490_MOESM6_ESM.xlsx-MAC_down-gene
Caption: based on the snRNA-seq data in HCM versus HEALTHY for each lineage (Supplementary Table **S5**)  Table S5
Genes (282): ABLIM1 ACAP3 ACOT6 ADAM23 ADAM33 ADAMTS10 ADAMTS2 ADAMTS5 ADCY5 ADH1B ADPRHL1 ADRA1A AHDC1 ALOX15B ALPK2 ANKRD2 ANPEP APOC1 ASAP3 ASXL3 ATOH8 ATP1A3 B4GALNT3 BCAR1 BCAT2 C14orf180 CACNA1C CACNB2 CAMKK1 CAP2 CASTOR1 CCDC40 CCND3 CD163 CDCA2 CDH2 CHRM2 CHST15 CLEC4E COL23A1 COL4A1 COL5A3 COL6A3 COL7A1 CORIN CORO6 CPEB1 CSDC2 CTNND2 DAAM2 DAB2IP DCXR DDIT4 DHRS13 DLG3 DOC2A DPY19L2 DYNC1I1 EBF1 EBF2 ECHDC3 EFNA5 EGFR ENTREP1 EPB41L4B ERBB4 ESRRB ESRRG EVA1C FAH FBLN5 FBXL7 FBXO40 FGF12 FGF17 FGF7 FGR FHL2 FHOD3 FIGN FKBP5 FMN1 FSD2 FSTL1 FYB2 GABRB1 GALNT17 GATA6 GFOD1 GFRA1 GLDN GOLGA6L10 GPSM1 GPT GRB10 GRB14 GRXCR2 HAGHL HEPH HHATL HIF3A HS3ST2 HS6ST2 HS6ST3 HSD17B14 HTRA4 IGSF9B IL1RAPL1 IL27RA INSR IRS1 ITPKC JPH2 KANK1 KCND3 KCNE1 KCNN2 KIAA1217 KIFC2 KLF15 KLHL31 KY LCN10 LDB3 LGI4 LIMS2 LIN7A LMCD1 LMO3 LPIN3 LRRC2 MAOB MAP3K6 MEFV MEIS1 MEIS2 MGAT4C MGST1 MLIP MLPH MPP3 MRM1 MROH6 MRPL28 MTUS2 MYBPC3 MYH14 MYH6 MYH7B MYL4 MYLK3 MYO18B MYOM1 MYOM2 MYOM3 MYOZ2 NAA10 NALCN NAPRT NCAM1 NEBL NEURL2 NFATC4 NHSL1 NNMT NOS1AP NPAS2 NPIPA5 NTMT2 NUDT16 OBSCN OPLAH P2RY8 PACRG PARD3 PCDH7 PCYT2 PDE1C PDGFD PDZD2 PDZRN3 PER1 PERM1 PES1 PHLDB1 PKNOX2 PKP2 PLA2G5 PLCXD3 PLEKHA6 PLEKHA7 PLIN2 PLXNA1 PLXNB1 PPARGC1A PPP1R13B PPP1R3A PRKG1 PRR16 PTH1R PTP4A3 PTPN3 PTPRG PTPRK PWWP3B RAI2 RALYL RAMP1 RBFOX1 RBM20 RBM24 RBMS3 RBPMS RCAN1 RCAN2 REEP1 RNF157 RNF207 RNF208 RPL3L RUNX1T1 RYR2 SACK1B SCN5A SCN7A SERPINE1 SERPINF2 SGCD SH2D4A SH3PXD2B SHC2 SLC11A1 SLC31A2 SLC44A2 SLC4A3 SLC5A1 SLC6A8 SLC7A2 SLCO4A1 SMTN SNRPN SOHLH2 SORBS1 SPEG SPHKAP SPOCK1 SRL SRPX SYNPO2 SYTL4 TACC2 TBC1D16 TBC1D2 TBX20 TBX5 TCF7L1 TCN2 TENM2 TFCP2L1 TMEM132C TMEM178B TMEM38A TMIGD3 TMTC1 TNFRSF19 TNNI3K TNNT1 TNNT2 TPO TRIM54 TRIM55 TRIM63 TRIM7 TSC22D3 VARS2 VGLL3 VIPR2 VIT WNT9A YAP1 ZBTB16 ZC3H12D

Column: 41421_2022_490_MOESM6_ESM.xlsx-SMC_up-gene
Caption: based on the snRNA-seq data in HCM versus HEALTHY for each lineage (Supplementary Table **S5**)  Table S5
Genes (605): ABCC9 ABO ACKR3 ACTC1 ADAM19 ADAM33 ADAMTS12 ADAMTSL3 ADGRB3 ADGRG2 ADGRL3 AEBP1 AGBL3 AGMO AGT AKAP19 AKNAD1 ANGPT2 ANGPTL2 ANGPTL4 ANKRD1 ANKRD10 ANKRD23 ANKRD36 ANKUB1 ANXA1 AOC3 AP3M2 APH1B ARHGAP15 ARHGAP44 ARHGAP6 ARL1 ASAP2 ASPN ASTN1 ATP2A3 ATP5F1B ATP5F1E ATP5MC1 ATP5ME ATP5MJ ATP5PF ATP6V1D B2M B3GALNT1 BANF1 BBS9 BGN BHLHE40 BMP5 BRSK2 BSG BTG1 BTG2 C1D C1QTNF7 C2orf69 C3orf62 C5orf24 CADPS CALCRL CALM1 CALM3 CARF CAT CATSPER2 CAV2 CBR4 CBX3 CC2D2A CCAR2 CCDC102B CCDC171 CCDC80 CCDC85B CCN1 CCN2 CCNC CCNL1 CD302 CD44 CD59 CD63 CD81 CD9 CDC40 CDH12 CDH6 CDK6 CEBPZ CEBPZOS CEP44 CFL2 CHCHD2 CHRM3 CHSY3 CILK1 CKM CLN5 CLSTN2 CMSS1 COL10A1 COL12A1 COL1A2 COL3A1 COL5A2 COMMD2 COPS8 COX6C COX7A1 COX7B COX8A COXFA4 COXFA4L2 CPE CPED1 CPQ CPT1A CREB5 CREBZF CRIP1 CRIPT CRMP1 CSRP1 CTR9 CTSL CX3CL1 CXXC4 CYGB CYP3A5 CYSLTR1 DACH1 DBI DBNDD2 DCN DDX3X DDX60 DEK DENND2A DEPP1 DGKI DIS3 DKK3 DNAAF11 DNAI4 DNAJC6 DNM3 DONSON DPYD DTWD1 DYNC2H1 EDDM13 EDNRA EDNRB EEF1A1 EFCAB6 EFHC1 EGFLAM EIF1 EIF1B EIF2A EIF3F ELAPOR2 ELK3 ELMOD2 ELOB ENC1 ENOX1 ENPEP ENPP1 EPB41L1 EPB41L2 EPB41L4A EPHA3 EPHX1 ERAP1 ERGIC2 ESR2 ETS2 F2R FAM107B FAM117A FAM13C FAM162B FAM216A FAM227B FAM3C FAM81A FANCL FAT1 FBXL13 FBXO25 FBXO30 FBXO7 FGF14 FKTN FMOD FN1 FPGT FRMD3 FRZB FSIP1 FTH1 FTL FXYD6 FZD4 G2E3 GATM GBP2 GCC2 GCNT7 GDAP1 GDE1 GGCX GJA4 GLIS3 GNPDA2 GPR176 GRID1 GRIN2A GUCY1A1 GUCY1A2 GUCY1B1 HEPH HES4 HEY2 HEYL HGF HIVEP1 HLA-B HLA-C HLA-F HMCN1 HMGCLL1 HMGN3 HNMT HRC HRH2 HSPA12A HSPA4L HSPE1 HTRA1 ID3 ID4 IDH1 IDS IER3 IFITM2 IFNGR2 IFT88 IHO1 IL7 ILK IMMP2L INTS6L IRF2BP2 ITFG2 ITGA1 ITGA9 ITGB1 ITGB1BP1 ITM2B JUND KCNC4 KCND2 KCNT2 KITLG KLHDC8B KNOP1 KPNA5 LAMA4 LDHB LGALSL LHFPL6 LIN7A LIN9 LIPI LRRC37A LRRC37A2 LRRC7 LRRC8B LRRK2 LRRTM3 LTBP4 LYRM2 LZTS1 MAGED2 MAK MAML2 MAN1C1 MAP2 MAP2K6 MAPK10 MAT2A MB MCAM MDH1 MEF2C MEOX2 MFF MFSD6 MGLL MGP MKRN2OS MLX MMADHC MMP16 MPC1 MRGPRF MTBP MTCP1 MUSTN1 MYADM MYH15 MYH7 MYL2 MYO1B MYO1H NAA11 NAALAD2 NACA NALF1 NBPF26 NCAM2 NCKAP5 NDE1 NDUFA2 NDUFA5 NDUFA6 NDUFAF2 NDUFB10 NDUFB4 NDUFB7 NDUFS5 NEK11 NELFCD NGF NHLRC3 NMD3 NME2 NME3 NOD1 NPC1 NPPA NRARP NREP NRG3 NRP1 NUF2 NXPH3 OAF OGN OLFML1 OMG ORMDL1 OSBPL10 OSBPL3 OSBPL6 OST4 P3H2 PAMR1 PARM1 PBXIP1 PCBP1 PCDH18 PCYOX1 PDCD1LG2 PDE10A PDE1A PDE1C PDE5A PDE7B PDGFRB PDK4 PDLIM3 PELI2 PER3 PEX2 PFKP PHKG1 PHLDA1 PITRM1 PLAGL1 PLCB4 PLD5 PNRC1 POLI PPDPF PPFIBP2 PPM1E PPP1CC PPP1R14A PRDX1 PROCR PSAP PSIP1 PSMA2 PSMA7 PSMD6 PTGIR PTMA PTN PTRH2 PTS PYROXD1 RAB11A RAB11FIP2 RAD51B RALGPS2 RASGRP1 RASSF8 RECQL REEP5 RELL1 REXO2 RGS5 RGS6 RHOBTB1 RHOJ RIMS1 RIPOR2 RNASEK RNH1 RORA RPA3 RPE RPL10 RPL12 RPL13 RPL15 RPL17 RPL18 RPL19 RPL21 RPL23A RPL26 RPL27A RPL3 RPL30 RPL32 RPL34 RPL35A RPL36 RPL37 RPL41 RPL5 RPL7A RPL8 RPLP0 RPLP1 RPS12 RPS13 RPS14 RPS15A RPS19 RPS2 RPS21 RPS23 RPS24 RPS25 RPS27 RPS27A RPS3 RPS3A RPS4Y1 RPS8 RPS9 S100A6 SCD5 SCN4B SDC2 SEC13 SEC14L2 SEL1L SEMA5A SEMA5B SEPTIN11 SEPTIN7 SERF2 SERINC1 SERINC3 SERP1 SERPINI1 SETD9 SGCB SGCE SH2D3C SH3BP5 SIPA1L2 SLC12A2 SLC16A12 SLC16A3 SLC16A4 SLC25A3 SLC2A4 SLC36A4 SLC3A1 SLC40A1 SLC51B SLC60A2 SLC6A1 SLIRP SMC6 SMYD3 SNRPF SNTB1 SPAG16 SPARC SPCS3 SPDYE1 SPDYE5 SPINT2 SPMIP2 SPRED1 SRSF7 SSPN SSR1 SSTR2 STAC STAMBPL1 STAT4 STING1 STOM STRADB STX17 SULF1 SUPT4H1 SUPT7L SYPL1 SYTL2 SYVN1 TAF1B TAGLN2 TBC1D19 TBC1D32 TCAIM TCAP TCF4 TCF7 TFPI TGFBI THBS1 THSD7A THSD7B TM4SF1 TMA7 TMEM123 TMEM126B TMEM135 TMEM179B TMEM184C TMEM232 TMEM273 TMEM35B TMEM74B TMSB4X TNC TNFRSF11B TNFRSF12A TNFRSF19 TNNC1 TNNI3 TOMM70 TPT1 TRAPPC2 TRPA1 TRPC4 TRPC6 TUBA1A TUBE1 TUSC3 TXNIP UBA5 UBB UBC UFL1 UFSP2 UHMK1 UHRF2 UNC50 UQCR10 UQCRB UQCRQ URI1 USP16 USP45 USPL1 VAMP4 VIM VSTM4 WBP11 XAF1 XRCC3 ZC2HC1A ZEB2 ZNF208 ZNF213 ZNF441 ZNF516 ZNF551 ZNF565 ZNF630 ZNF697 ZNF75D
